Gene lists read by software from the paper's tables and supplementary files (Rummagene). Names were converted to human gene symbols, whatever the organism studied; row order is not kept.

Genes (64): MRPL12, POP1, ZFR, TRIM56, CCN1, KRR1, FAU, TENT2, TWNK, RPS29, SNRPC, MAP4, RPS24, HNRNPF, RPS9, MRPS9, DAP3, RPL18A, NOL6, GRSF1, SLTM, DICER1, RCC2, ZNF787, IFIT5, PTBP3, RBM45, CORO1C, SF3B5, ZC3H4, MRPS35, RBM47, DDX21, RPS13, MATR3, LAMB3, FUBP1, ELAVL1, HNRNPL, AP2M1, MRPL44, IGF2BP1, HNRNPH1, PTCD3, RBM15B, HELZ2, HNRNPH2, DHX36, LAMA5, MRPS21, ZC3HAV1, CFAP20, SF1, HMGB2, SSB, LARP7, DHX30, MRPL4, IGF2BP2, GNL2, CHERP, MRPS23, SURF6, HMGB3
Column: 41467_2021_27431_MOESM4_ESM.xlsx-Fig_1_Supp_Fig1A-C-Unnamed_2

Genes (95): NAF1, TUT7, DROSHA, RBM34, IGF2BP2, RPL7L1, DGCR8, KNOP1, SF1, PRRC2C, DDX24, ZBTB11, SKP1, ZNF326, SNRPF, ZC3HAV1, SNRNP70, DKC1, PRRC2A, IGF2BP1, DHX36, SPATS2L, ZNF346, SNRPD2, HNRNPH1, DDX21, RSL1D1, RRS1, DDX52, NSA2, WDR12, LIN28B, RBM17, NHP2, DDX5, GPATCH4, POP4, MYEF2, SNRPD3, NONO, H1-10, TRIM28, U2SURP, C1orf35, MATR3, YTHDC2, SNRPA, SF3B1, SNRPD1, GNL3, H1-2, ZNF668, PES1, C8orf33, HNRNPF, LARP7, CTCF, IGF2BP3, DDX50, ZNF771, DHX15, SF3B2, ZNF574, RSBN1L, SRP14, PGRMC1, VIM, ELAVL1, HNRNPUL1, U2AF1, U2AF2, UTP14A, DDX17, GNL2, THAP12, HNRNPH2, SF3B3, SAFB, NIFK, TFRC, RBM28, ZNF768, POP1, C18orf21, HNRNPM, DDX54, SFPQ, PWP1, SURF6, CANX, XRN1, SSB, CHERP, SLX9, RRP1B
Column: 41467_2021_27431_MOESM4_ESM.xlsx-Fig_1_Supp_Fig1A-C-Unnamed_4

Genes (12): GRSF1, HNRNPF, IGF2BP1, IGF2BP3, TENT2, HNRNPH2, SSB, ELAVL1, ZC3HAV1, HNRNPH1, GNL2, POP1
Column: 41467_2021_27431_MOESM4_ESM.xlsx-Supp_Fig_1E-F-Data_related_to_Supplementary_Fig_1E-_Fold_change_of_RNA_interactors_in_published_RNAseq_datasets

Paper: PMC8664833
